Source: Rummagene, which extracts columns of genes from supplementary tables. Genes are given as human symbols even where the study used another organism, and not in the table's order.

Genes (8): TLR2, CTSS, BIRC5, CDCA3, CHI3L1, BIRC2, RAB31, MMP9
Column: pone.0208656.s007.docx-0-Gene_Name
Caption: technologies-PrimerQuest Tool. The details of primers sequences used for the study are mentioned in **S2 Table**  Primer sequences used for qPCR of target genes.(DOCX)  Click here for additional data file

Paper: PMC6281268
